Paper: PMC3766266 (part 33 of 105)
Gene lists read by software from the paper's tables and supplementary files (Rummagene). Names were converted to human gene symbols, whatever the organism studied; row order is not kept.

Column: 1476-4598-12-70-S6.xlsx-c2_all_v3_1_symbols_7ARACNE_FAe-DLD
Genes (1572): A4GALT, AARS1, ABCA1, ABCA9, ABCC3, ABHD3, ABLIM3, ACADSB, ACKR3, ACLY, ACO1, ACOT2, ACOX1, ACTN1, ACYP2, ADAM10, ADAMTS4, ADAMTSL1, ADAT1, ADCY2, ADCY3, ADCY5, ADCY7, ADGRB1, ADGRG1, ADGRG3, ADH1A, ADIPOQ, ADIPOR2, ADM, ADORA2B, ADRA1B, ADSS2, AEBP1, AFF3, AFF4, AFP, AGR2, AGT, AHNAK, AHNAK2, AHRR, AHSP, AJAP1, AK5, AKAP12, AKIRIN2, AKR1A1, AKR1C1, AKT1, ALAD, ALCAM, ALDH9A1, ALPK2, AMACR, AMIGO1, AMOT, AMOTL2, AMPD3, ANAPC4, ANG, ANGPTL4, ANKLE2, ANKRA2, ANKRD44, ANLN, ANXA1, ANXA2, ANXA3, ANXA6, AOPEP, AOX1, AP1M2, APH1A, APLP2, APOB, APOBR, APOH, APOL1, APOL3, APPBP2, ARFIP1, ARHGAP10, ARHGAP21, ARHGAP25, ARHGAP35, ARHGAP5, ARHGDIG, ARHGEF10, ARHGEF18, ARHGEF3, ARL4C, ARSA, ARSK, ASCL1, ASIC1, ASIP, ATF3, ATG12, ATM, ATP11A, ATP2A2, ATP2B1, ATP2B4, ATP2C2, ATP5F1D, ATP5MJ, ATP6V0C, ATP6V1C1, ATP9A, ATRN, ATXN7, AURKA, AUTS2, AZGP1, B3GAT3, B3GNT9, B4GALT1, BAIAP3, BANK1, BARD1, BASP1, BBC3, BCAR3, BCAT1, BCKDHB, BCL2, BCL2L1, BCL2L11, BCL3, BCL7B, BEND5, BET1, BEX3, BFSP1, BGN, BHMT, BLCAP, BLM, BMP4, BMP5, BMP8A, BMPR1A, BRCA1, BRCA2, BRD2, BRD3OS, BRPF3, BTG2, BTK, BUD31, BZW1, C1QA, C1QBP, C1R, C1orf54, C2CD2L, CA2, CACNB1, CACNB3, CADPS2, CALB1, CALM3, CAMK2A, CANX, CAPN15, CAPN7, CAPNS1, CAPS, CASP9, CAV1, CBLB, CBX3, CCDC50, CCL13, CCL3, CCL5, CCL7, CCNA1, CCNB1, CCNB2, CCND3, CCNE2, CCNG1, CCPG1, CCR1, CCR2, CCR5, CCR7, CCT2, CCT5, CD1B, CD200, CD24, CD27, CD3D, CD3E, CD47, CD52, CD5L, CD68, CD7, CD79B, CD82, CD86, CD8A, CDC20, CDC20B, CDC42, CDH13, CDK1, CDK4, CDKN1B, CDKN2A, CDKN2C, CDKN3, CDX2, CEBPA, CEBPG, CELSR2, CEMIP2, CENPN, CENPW, CEP41, CEP57, CEP63, CEP68, CES1, CHPT1, CHST15, CIITA, CITED4, CKS1B, CLCA2, CLCN4, CLCN7, CLDN11, CLDN7, CLIC4, CLP1, CMA1, CNN1, CNTNAP1, COIL, COL1A1, COL1A2, COL4A1, COL4A2, COL4A5, COL5A2, COL6A3, COMMD3, COMP, COPA, CORO1A, CORO1C, COX11, COX4I1, COX6A1, COX6B1, COX6B2, COX7A1, COXFA4L2, CP, CPA3, CPE, CPEB3, CPNE3, CPQ, CPSF1, CPSF4L, CPSF7, CPVL, CRACDL, CRAT, CRB3, CREBBP, CREG1, CRIP2, CRISPLD2, CRMP1, CRYAB, CSF2, CSGALNACT1, CSNK1E, CSNK2A1, CSRNP1, CSRP1, CST3, CTBP1, CTC1, CTNNB1, CTNS, CTSB, CTSD, CTSV, CUX1, CWC25, CWF19L2, CX3CR1, CXADR, CXCL10, CXCL12, CXCL13, CXCL14, CXCL16, CXCL3, CXCL6, CXCL8, CXCR4, CYB561D1, CYB5A, CYB5B, CYP1A2, CYP2B6, CYP2D6, CYP7B1, CYTH1, DAB2, DAB2IP, DAPK3, DAPP1, DBF4, DBI, DCLK1, DCLK2, DCP2, DCTN2, DDHD1, DDX1, DDX17, DDX21, DDX39A, DEFB1, DENND10, DEPDC5, DHODH, DHRS3, DHRS4L2, DHX15, DIAPH1, DIO1, DLK1, DMD, DMKN, DNAH1, DNAJB4, DNAJB5, DNAJB9, DNAJC3, DNTT, DOCK2, DOCK4, DPEP2, DPYD, DPYSL3, DRC3, DRD3, DSG1, DSP, DTL, DUSP10, DUSP22, DUSP5, DUSP6, DYRK1A, E2F8, EBLN2, ECI1, ECM1, ECM2, ECSIT, EEF1D, EEIG1, EFEMP1, EFNA3, EGF, EGFR, EGR1, EHBP1, EHD4, EHF, EHHADH, EIF3D, EIF3J, EIF5A, ELANE, ELAPOR1, ELAVL1, ELF3, ELK1, ELL, ELOVL6, EMID1, EML6, EMP3, EMX2, ENAH, ENDOD1, ENDOG, ENO1, ENPP2, EPB41L2, EPHA1, EPHA8, EPHB3, EPHX1, ERBB2, ERCC1, ERCC5, ERH, ERMP1, ERRFI1, ESCO2, ESRRG, ESYT1, ESYT3, ETHE1, ETS1, ETS2, EXOSC5, EXOSC8, EZH2, F11R, FABP4, FABP6, FADS1, FAM117A, FAM178B, FAM43A, FARS2, FAS, FASLG, FASN, FBXO2, FBXO42, FBXO5, FCGR2B, FERMT1, FERMT2, FERRY3, FES, FEZ1, FFAR4, FGF13, FGF19, FGF2, FGF7, FHL2, FNDC8, FOSL1, FOXB1, FOXD1, FOXL2, FOXM1, FRAT1, FSCN1, FSCN2, FST, FUS, FUT9, FXR1, FYN, FZD2, FZD6, FZD8, G0S2, G2E3, GAB2, GABBR2, GABRG3, GADD45A, GADD45G, GAL, GAL3ST4, GALK1, GAS2, GBP1, GCN1, GCOM1, GCSH, GDI2, GFPT1, GFUS, GGT1, GHITM, GHSR, GJA1, GJB5, GJD3, GKN1, GLB1L2, GLI3, GLRX5, GLUD1, GM2A, GNA15, GNAI3, GNE, GNG7, GNPAT, GNPDA1, GNPNAT1, GNS, GOLM1, GOSR2, GP6, GPANK1, GPAT4, GPATCH4, GPCPD1, GPD1, GPHN, GPM6A, GPR65, GPR84, GPX7, GRAP2, GRB14, GREM1, GRHL3, GRIN1, GSE1, GSK3B, GSN, GSTA5, GSTK1, GSX2, GZMB, H2AC18, H2AC25, H2AX, H2AZ2, H2BC14, H2BC5, H2BC9, H3-3A, H3C14, H4C2, H4C3, H4C8, HABP2, HACD3, HACE1, HADHA, HAND2, HAO1, HAPLN2, HARS1, HAS2, HAUS1, HAUS5, HBP1, HCK, HDAC10, HEBP2, HEPH, HERC4, HES5, HFE, HIKESHI, HLA-DMB, HLA-DPB1, HLA-DRB1, HLA-DRB3, HMGCR, HMGCS2, HMGN2, HNF1A, HOMER1, HOXA5, HOXD10, HPX, HRAS, HSD17B4, HSD3B2, HSPD1, HTR1B, HTRA3, HUS1, HYOU1, IBTK, ICAM1, ID1, IDO1, IER2, IER3, IER5, IFI16, IFI27, IFI44L, IFI6, IFIT1, IFIT5, IFITM2, IFNA10, IFNA6, IFNA7, IFNB1, IFT57, IGF1R, IGF2BP1, IGF2R, IGFBP4, IGFBP7, IGSF1, IGSF3, IL12RB2, IL13RA1, IL13RA2, IL15RA, IL18, IL1B, IL2, IL21R, IL33R, IL4I1, IL4R, IL6, ILF3, ILK, IMPA2, INA, INPP5A, INPP5E, INPP5J, INS, IRAK1, IRAK2, IRAK3, IRAK4, IRF4, IRF6, IRF9, IRS1, IRX5, ITGA7, ITGA8, ITGAE, ITGB1, ITGB6, ITGB8, ITIH4, ITIH5, ITM2A, ITPR3, IVD, JADE1, JADE2, JAM3, JAML, JTB, JUN, JUND, KALRN, KAT2A, KAT7, KCNAB2, KCNE3, KCNJ2, KCNJ9, KCNS3, KCTD14, KDELR2, KIAA2013, KIDINS220, KIF20A, KIF23, KIF3B, KIFAP3, KL, KLC1, KLF10, KLF2, KLF6, KLF9, KLHL5, KRABD3, KRR1, KRT16, KRT18, KRT19, KRT6A, KRT7, KRT78, KRT79, KRT81, KRTAP5-8, KSR1, LAMB1, LAMB3, LAMC1, LAMTOR5, LAPTM4B, LAT, LBP, LCN2, LDB3, LDLR, LEMD3, LEPR, LGALS1, LGALS3, LGALS9, LGALSL, LIF, LIFR, LIG1, LILRA5, LILRB5, LIMK1, LIPE, LIX1, LLPH, LMTK2, LONP1, LOXL1, LPAR5, LPGAT1, LRP8, LRPPRC, LRR1, LRRC15, LRRC3, LSM1, LSM4, LTBP4, LUM, LY75, LY96, LYRM2, MAF, MAFA, MAFG, MALT1, MAN1A1, MAN2A2, MAP2K1, MAP2K5, MAP3K5, MAP3K7, MAP4K4, MAP7, MAPK11, MAPK12, MAPK13, MAPK4, MAPK9, MAPKAPK2, MARCKS, MAT2B, MBD2, MBD3L1, MBOAT7, MCAM, MCF2L, MCL1, MCTS1, MDK, MDP1, MED12L, MED31, MELK, MERTK, MFAP5, MGMT, MGST3, MIB1, MKKS, MKRN1, MLH1, MLPH, MLST8, MMD, MMP1, MMP10, MMP14, MMP2, MMP7, MMP8, MMP9, MMRN2, MOB3A, MORC1, MPC1, MPO, MPP1, MRGPRF, MRPL18, MRPL48, MRPS16, MRPS21, MSH3, MSN, MST1R, MSX2, MT1E, MT1F, MTCH2, MTCL1, MTDH, MTO1, MTR, MUC20, MYB, MYBL1, MYBL2, MYBPC3, MYH1, MYH11, MYH4, MYL11, MYLIP, MYLK, MYO15A, MYO1F, NAA15, NAGS, NANOG, NAPA, NAPSA, NAT2, NAV2, NAXD, NBEA, NCALD, NCAM1, NCOA2, NCOA3, NCOR1, NDC80, NDN, NDRG1, NDUFA6, NDUFB6, NDUFC2, NDUFS4, NDUFS6, NDUFV1, NECTIN2, NEK7, NELFA, NEMP1, NEURL1B, NEURL4, NF1, NFE2L2, NFKB2, NFKBIZ, NHLRC2, NID2, NIPAL3, NIPBL, NKIRAS2, NKTR, NLGN1, NLRC3, NLRP3, NME1-NME2, NMU, NNAT, NNMT, NOAZFP, NOP16, NOP56, NOS2, NOTCH1, NPAS2, NPAS3, NPAT, NPB, NPC1, NPC2, NPNT, NPY1R, NR1D2, NR3C1, NRAS, NRCAM, NRIP1, NRN1, NRP2, NTAN1, NTF4, NTRK1, NTSR1, NTSR2, NUAK1, NUBP1, NUCB2, NUCKS1, NUDT1, NUDT3, NUP160, NUP43, NUSAP1, NXPE3, NXPE4, OCA2, OCEL1, OCLN, OCM2, ODAPH, OGA, OGG1, OLA1, OR1N1, OR2A42, OR4N2, OR51A7, OR51F2, ORAI2, ORC1, ORC2, OSBPL11, OSBPL5, OSMR, P2RX5, PA2G4, PABPC1, PACSIN2, PADI1, PAFAH1B3, PAK1, PAK4, PALM2AKAP2, PAPOLB, PAPPA, PARM1, PARP2, PATZ1, PAX5, PAX6, PAX8, PBX3, PCBP2, PCF11, PCK2, PCLAF, PCLO, PCYT1B, PDCD2, PDCD6IP, PDE1A, PDE1B, PDE4D, PDGFA, PDGFD, PDHX, PDK4, PDLIM1, PDLIM3, PDXDC1, PEBP1, PELI1, PELI2, PER1, PER2, PER3, PEX1, PEX2, PEX3, PFDN2, PFKFB3, PGAM1, PGLS, PGP, PHB2, PHC1, PHF11, PHGDH, PHKB, PHLDA1, PHLDA2, PHLDB2, PHTF2, PI4K2A, PICALM, PIEZO2, PIK3CB, PIK3CG, PIK3R1, PIK3R6, PIM1, PIM3, PIP4K2A, PIP4K2B, PKIA, PKP1, PLAT, PLCB1, PLCB4, PLCG1, PLCL2, PLD1, PLEKHA2, PLEKHA5, PLEKHB2, PLEKHG2, PLG, PLIN2, PLK1, PLK2, PLOD2, PLOD3, PLS3, PLXNC1, PMEPA1, PMP2, PMVK, PNPLA2, PNPLA6, PNPO, PODXL, POLA1, POLB, POLD3, POLH, POLR1E, POLR2F, POLR2H, POLR3D, POMC, POSTN, POU3F1, PPARGC1A, PPFIBP1, PPL, PPM1D, PPM1K, PPM1M, PPP1R15A, PPP1R3C, PPP1R8, PPP2CB, PPP2R2A, PPP2R2C, PPP2R5A, PPP2R5D, PPP4R4, PRDM1, PRDX1, PRDX3, PRDX6, PRELP, PRIM1, PRIM2, PRKAA2, PRKAR1B, PRKCA, PRKCE, PRKCG, PRL, PRMT1, PRMT5, PROS1, PRPF18, PRR7, PRRC2A, PRRC2B, PRRG4, PRSS3, PRUNE1, PRUNE2, PRXL2A, PSEN1, PSIP1, PSMA5, PSMA7, PSMB10, PSMB2, PSMB4, PSMB8, PSMC3, PSMC5, PSMC6, PSMD11, PSMD14, PSMD2, PSMD3, PSMD6, PSMD7, PSMD8, PSME1, PSME2, PSMF1, PSMG1, PTBP3, PTEN, PTGDS, PTGER4, PTGFRN, PTGS2, PTK7, PTMS, PTP4A1, PTPN2, PTPRC, PTPRCAP, PTPRG, PTPRN2, PTPRZ1, PTS, PTTG1IP, PUM2, PWP2, PXN, QDPR, QKI, QRSL1, RABEPK, RABGAP1L, RAC1, RAD50, RAD51AP1, RAD51D, RAD54B, RAD54L, RAF1, RALA, RALYL, RAMP3, RANBP9, RANGAP1, RAP1B, RAP2A, RAPGEF3, RAPH1, RARG, RARRES1, RASA3, RASAL1, RASGRP1, RASGRP3, RASSF4, RASSF9, RBBP7, RBM33, RBM34, RBM6, RBMS1, RBPJ, RBX1, RCHY1, RCN3, RCOR3, RELA, RESF1, RFC4, RFWD3, RGS19, RGS2, RGS20, RGS4, RHOA, RHOB, RHOD, RHOG, RHOU, RIDA, RIF1, RIMBP2, RIMKLA, RNASEH2B, RNASEL, RNF26, RNF4, RNH1, ROBO3, RPA2, RPL10L, RPL18, RPL18A, RPL22L1, RPL24, RPL27, RPL3, RPL30, RPL35A, RPL39, RPL5, RPN2, RPP40, RPRD1A, RPRD1B, RPS16, RPS2, RPS27, RPS29, RPS3, RPS3A, RPS6, RPS6KA2, RPS6KC1, RPS8, RPSA, RRAGD, RRBP1, RSL1D1, RSL24D1, RSPO3, RTN3, RTN4, RUNX1T1, RUNX2, RUVBL2, RXRA, RYBP, RYR2, S100A11, S100A12, S100A8, S100A9, S100P, S1PR1, S1PR2, SAA1, SAC3D1, SACK1B, SAMD1, SAMD10, SAR1A, SAT1, SAXO6, SBDS, SCD, SCML1, SCRT1, SDSL, SEC24B, SEC62, SEH1L, SEMA3C, SEMA6A, SEPTIN6, SEPTIN8, SERF1A, SERPINA11, SERPINB3, SERPINE2, SERPINF1, SERPINI1, SESN2, SF3B2, SFI1, SFPQ, SFXN5, SGCA, SGCG, SGPL1, SH2B2, SH2D2A, SHC1, SHMT2, SIAH1, SIAH2, SIGLEC5, SIM1, SIN3B, SIRT3, SIVA1, SIX2, SKI, SKP2, SLA, SLC11A2, SLC13A3, SLC16A1, SLC16A2, SLC16A3, SLC16A8, SLC17A7, SLC18A2, SLC19A1, SLC1A5, SLC20A2, SLC25A28, SLC25A32, SLC25A46, SLC29A1, SLC2A3, SLC30A10, SLC31A2, SLC34A3, SLC35E2B, SLC37A4, SLC39A14, SLC3A2, SLC4A1, SLC50A1, SLC6A2, SLC6A4, SLC6A8, SLC7A11, SLC7A2, SLC7A5, SLC7A8, SLIT2, SLPI, SMAD2, SMAD7, SMARCE1, SMC2, SMIM14, SMNDC1, SMOC2, SMOX, SMPD2, SNRPB2, SNRPD1, SNRPD2, SNRPE, SNTA1, SNX4, SNX5, SOCS2, SOHLH2, SON, SORBS2, SOX10, SOX12, SOX17, SOX18, SOX4, SOX5, SOX9, SP110, SPA17, SPACA9, SPAG11B, SPAG5, SPARC, SPEF1, SPOCK1, SPOCK2, SPOCK3, SPOP, SPSB1, SPSB2, SPTBN4, SRC, SREBF1, SRF, SRGN, SRPX, SRSF1, SRSF10, SRSF2, SRSF3, SRSF7, SSBP1, SST, SSX1, ST3GAL1, ST7, STAB1, STAB2, STARD7, STAT1, STAT3, STC2, STEAP1, STIL, STING1, STIP1, STK32A, STK32C, STMN1, STOM, STOML2, STRAP, STRIP1, STS, STX3, STX4, SULT1A3, SUMF1, SV2B, SYNE3, SYNGR3, SYNJ1, TAF1C, TAF1D, TAF5, TAF5L, TAGLN, TAGLN2, TAP1, TAP2, TAX1BP1, TBKBP1, TBL1XR1, TCF19, TCF3, TDG, TDRD1, TESC, TESMIN, TFPI2, TGFB1, TGFB1I1, TGFBR1, TGFBR3, THBD, THRA, THY1, TIAM1, TIMELESS, TIMM10, TIMM50, TIPRL, TJP1, TJP2, TLE1, TLNRD1, TLR2, TM7SF2, TM9SF4, TMCO1, TMED2, TMEM106C, TMEM17, TMEM268, TMEM41A, TMEM45A, TMOD3, TMPRSS2, TNF, TNFAIP2, TNFAIP8, TNFRSF10B, TNFRSF1A, TNFRSF1B, TNFRSF25, TNIK, TNMD, TNPO1, TNRC6A, TNS1, TNS2, TOE1, TOP2A, TOPBP1, TOR1AIP2, TOX2, TP53, TP53INP1, TP53RK, TPI1, TPM2, TPM4, TRAF2, TRAM2, TRAPPC13, TRH, TRIB2, TRIM21, TRIM22, TRIM33, TRIM5, TRIM8, TRMT61B, TRO, TSC2, TSC22D1, TSC22D3, TSHZ3, TSPAN13, TSPAN8, TTK, TTLL11, TTPA, TTR, TUBAL3, TUBB3, TUBB4B, TUBGCP4, TUBGCP5, TUG1, TWIST2, TXNIP, TXNRD2, TYMP, TYMS, TYROBP, UBC, UBE2C, UBE2D2, UBE2V2, UBR2, UBR3, UBXN4, UCP2, UGCG, UGT1A9, UGT2B15, UGT2B7, UGT3A1, ULBP3, UNC13B, UNC5A, UNC93B1, UNG, UPB1, UQCRC1, UQCRH, USP14, UTP4, UTS2R, VAMP5, VCAM1, VCAN, VCL, VDAC1, VDAC2, VIP, VKORC1, VLDLR, VPS13B, VPS37B, VPS54, VTA1, VWA5A, WAS, WASF2, WASHC3, WASHC4, WDFY1, WDHD1, WDR43, WDR45B, WDR81, WEE1, WFDC1, WNT2, WNT5B, WNT7B, WRAP53, WSB2, WSCD1, WWC1, WWOX, XBP1, XCL2, XPO1, XRCC6, YBX3, YES1, YKT6, YWHAZ, ZBED4, ZBTB5, ZC3H3, ZFP36, ZMIZ1, ZNF148, ZNF222, ZNF23, ZNF263, ZNF292, ZNF341, ZNF358, ZNF483, ZNF519, ZNF589, ZNF594, ZNF711, ZNF721, ZNF83, ZNF888, ZPLD1, ZYX

Column: 1476-4598-12-70-S6.xlsx-c2_all_v3_1_symbols_7ARACNE_FAe-DLAT
Genes (1586): A1CF, AATF, ABCA6, ABCA8, ABCC3, ABCF2, ABCG1, ABCG2, ABHD2, ACADSB, ACADVL, ACKR1, ACKR3, ACP1, ACSL1, ACSL5, ACTA1, ACTG2, ACTN2, ACYP1, ADA, ADAM10, ADAM17, ADAM8, ADAM9, ADAMTS7, ADCY5, ADCY6, ADCY9, ADGRE1, ADGRL2, ADH1C, ADK, ADORA2B, ADRA1A, ADRA2B, ADRM1, AEN, AFAP1, AFAP1L2, AFF2, AFG2B, AGAP1, AGK, AGO2, AGRN, AGT, AHCYL1, AHCYL2, AHNAK, AHNAK2, AK5, AKR1C1, AKR7A2, ALAS2, ALCAM, ALDH3A1, ALMS1, ALOX12B, ALOX5AP, AMY1A, AMY2A, ANGPTL4, ANK3, ANKRD1, ANKRD2, ANKRD35, ANXA3, AOPEP, AP1B1, AP1G1, AP1S2, AP2S1, AP3M1, AP3S1, AP4E1, API5, APLN, APLNR, APLP1, APOA4, APOBEC3B, APOE, AQP9, ARAF, AREG, ARF5, ARHGAP26, ARHGAP31, ARHGDIA, ARHGDIB, ARHGEF2, ARNT, ARNT2, ARPC4, ARRB2, ARRDC2, ARSB, ASAP1, ASF1B, ASH2L, ASPH, ASS1, ATF7, ATG14, ATG2A, ATL3, ATM, ATP1B1, ATP2A1, ATP2B1, ATP5F1A, ATP5F1C, ATP5MC1, ATP5MC2, ATP6V0C, ATP6V0D2, ATP6V1B2, ATP6V1C1, ATXN1, BARD1, BBC3, BCAM, BCAT1, BCKDHA, BCL11A, BCL2, BCL2L1, BCL3, BCL6, BCOR, BEX1, BEX4, BGN, BHLHE22, BHLHE40, BIRC3, BIRC5, BLNK, BLVRB, BMP6, BPNT2, BST1, BTBD3, BTG1, BTK, BUB1, BUB1B, BUB3, BYSL, C17orf58, C19orf25, C19orf53, C1QB, C1QBP, C1QC, C1QTNF1, C1QTNF6, C2, C3orf52, C5orf15, C6orf58, C8G, CA12, CACNA2D4, CACNB4, CADPS, CADPS2, CALB1, CALHM5, CALM1, CAMK2A, CAMK2N1, CANT1, CAP1, CAPN6, CARD11, CARNS1, CASK, CASP4, CASP8, CAST, CATSPERG, CAV1, CAVIN2, CAVIN3, CBLB, CBX1, CBX2, CCDC125, CCDC144A, CCDC184, CCN2, CCN5, CCNB1, CCND2, CCNE2, CCNG1, CCNG2, CCR7, CCSAP, CCT4, CCT6A, CD200, CD22, CD276, CD2BP2, CD302, CD34, CD38, CD3E, CD3G, CD5, CD53, CD55, CD74, CD80, CD81, CD83, CDC27, CDC34, CDC50A, CDC5L, CDC6, CDCA3, CDCA7, CDH1, CDH13, CDK1, CDK4, CDK6, CDKL5, CDKN1B, CDKN2B, CDKN2C, CDR2, CDT1, CDX4, CELSR1, CENPA, CENPF, CENPL, CENPM, CENPN, CENPV, CEP112, CEP128, CEP135, CEP57, CEP70, CERS4, CERS6, CES1, CETN2, CFHR3, CHAF1A, CHD1, CHDH, CHL1, CHLSN, CHPT1, CIART, CIRBP, CKAP5, CKS1B, CLASP2, CLDN1, CLEC4A, CLGN, CLIP1, CLIP4, CLMP, CLTA, CMAS, CMPK1, CNPY2, CNR2, COA6, COL11A1, COL15A1, COL1A1, COL1A2, COL23A1, COL4A2, COL6A3, COL8A1, COL9A3, COMT, COPA, COPB2, COPS5, CORO1A, COTL1, COXFA4L2, CP, CPA3, CPE, CPEB4, CREB5, CREM, CRKL, CRYZL1, CSF1, CSF2, CSF3, CSGALNACT1, CSNK2B, CSRNP1, CSRP2, CST6, CSTF2, CTNNA1, CTPS1, CTSA, CTSB, CTSD, CTSE, CTSG, CTSH, CTSV, CTTNBP2NL, CUL1, CX3CL1, CXCL2, CXCL3, CYB5D1, CYC1, CYCS, CYFIP1, CYP1B1, CYP24A1, CYP26A1, CYP26B1, CYP2A6, CYP2E1, CYP4A11, CYP4F3, CYP7A1, CYSLTR1, CYTH3, DAB2, DAPK3, DCP1B, DCP2, DCTN3, DCUN1D4, DCXR, DDAH2, DDB2, DDIT4, DDX1, DDX39A, DDX3X, DDX46, DEFB4A, DEPDC1B, DESI1, DFFA, DGKD, DGKG, DHCR7, DHRS2, DHRS7, DIDO1, DISP1, DKK1, DLK1, DNAJB2, DNAJC18, DNAJC27, DNASE2, DNM1, DNMBP, DNPH1, DOCK3, DOCK9, DRAXIN, DRC1, DRD5, DSC3, DSP, DST, DSTYK, DTL, DUSP1, DVL2, DYRK4, E2F1, EBAG9, ECD, ECI1, ECRG4, EDRF1, EEF1A1, EEF1E1, EFNA4, EFNB2, EGF, EGFR, EGR1, EGR2, EHBP1, EI24, EIF2AK1, EIF2S1, EIF4EBP1, EIF6, ELAPOR1, ELF2, ELF3, ELF4, EMC1, EMC2, EMILIN2, EMP3, ENDOD1, ENPP1, ENPP2, EOMES, EPS8, ERCC1, EREG, ERG28, ERICH6, ERN1, ERO1A, ESD, ESR1, ETF1, ETFA, ETS1, EVL, EXOC3L1, EXOSC4, EXT1, EXTL2, EZH2, F2R, F3, FABP5, FABP7, FADS2, FAIM2, FAM162A, FAM168A, FAM241A, FANCE, FANCG, FANCI, FAP, FAR1, FARSB, FBN1, FBN2, FBP1, FBXL14, FBXL19, FBXO3, FCER1G, FCGR3A, FCGRT, FCN1, FDFT1, FDPS, FDX1, FEN1, FEZ2, FGB, FGD1, FGF12, FGF13, FGF19, FGF2, FGF22, FGF5, FGL2, FHIT, FHL1, FHL2, FJX1, FKBP11, FKBP1A, FLI1, FLNB, FMOD, FMR1, FNIP1, FOS, FOSB, FOXA1, FOXD1, FOXM1, FOXO3, FRAT1, FRAT2, FRK, FSCN1, FST, FTSJ3, FURIN, FXR1, FXYD1, FXYD2, FXYD5, FYN, FZD10, FZD4, G6PC1, G6PC2, GAB2, GABARAPL1, GABARAPL2, GABRE, GABRR1, GAGE4, GAK, GALNT14, GALNT3, GALNT4, GALNT7, GALNT9, GALR1, GALT, GAP43, GARIN5A, GART, GAS1, GAS2, GAS7, GATD3, GBP1, GCLC, GCNT3, GDF15, GDI2, GEM, GGCT, GGTA1, GHR, GID8, GIMAP6, GIT1, GJB3, GJC1, GK, GLA, GLRX, GLS, GMIP, GMPR, GNA11, GNA13, GNAI3, GNAL, GNAQ, GNB1, GNG10, GNG2, GNG7, GOLGA4, GOT2, GPALPP1, GPAM, GPD2, GPI, GPR149, GPR162, GPR18, GPR183, GPR87, GPRC5A, GPSM1, GPX4, GRAMD1A, GRIK2, GRIP1, GRK2, GRN, GSK3B, GSN, GSR, GSTA4, GTSF1L, GZF1, GZMB, H2BC11, H2BC13, H2BC17, H3-3A, H3-3B, H3C10, H3C13, H4C3, H4C5, H4C8, HACL2, HAT1, HAUS2, HBS1L, HDAC6, HDAC7, HDGF, HDLBP, HEATR1, HELZ2, HEPH, HEY1, HGD, HGF, HIP1R, HIVEP2, HLA-C, HLA-DPA1, HLA-DPB1, HLA-DQA1, HLA-DRB4, HLA-DRB5, HLTF, HMCES, HMGA1, HMGB1, HMGCR, HMGN4, HMMR, HMOX1, HNRNPA1, HNRNPA2B1, HNRNPD, HNRNPH1, HNRNPM, HOXA1, HOXA4, HOXB5, HOXC13, HPCA, HPGD, HPN, HSD17B11, HSF5, HSP90B1, HSPA1A, HSPA4L, HSPA6, HSPA8, HTR2B, HUNK, IBSP, ICAM2, ICOS, ID2, ID3, IDH2, IDI1, IER2, IER3, IFI27, IFI30, IFI35, IFIT1, IFITM2, IFNA7, IFNA8, IFNG, IFRD1, IFT46, IGF2BP1, IGF2R, IGFBP2, IGFBP3, IGFBP5, IGL, IL13RA1, IL1R1, IL22RA1, IL24, IL2RA, IL2RG, IL3RA, IL6, IL6ST, IL7R, INCENP, INPP5F, INS, INSIG1, INSL4, INTS7, IPCEF1, IQGAP1, IQGAP2, IQSEC2, IRAK1, IRAK3, IRAK4, IRF7, IRGM, IRS1, IRS4, IRX1, ISG20, ISYNA1, ITGA2, ITGA8, ITGAD, ITGAV, ITGAX, ITGB1BP1, ITGB5, ITPR2, ITPR3, JAK3, JAKMIP2, JCHAIN, JMY, JRKL, JUN, KAT6B, KAT8, KBTBD2, KCNAB2, KCNH2, KCNH4, KCNJ10, KCNK1, KCNK2, KCNN4, KCP, KCTD14, KDM5B, KHSRP, KIAA0232, KIF11, KIF14, KIF21B, KIN, KIR2DS4, KLF10, KLF4, KLF5, KLF6, KLF9, KLHDC3, KLHL3, KLHL9, KLK10, KMT5B, KPNA2, KPRP, KRABD3, KRAS, KRT2, KRT25, KRT3, KRT6B, L1TD1, L3MBTL1, LAD1, LAMA1, LAMA5, LAMB1, LAMC2, LAMP5, LAPTM4B, LARS2, LDLR, LEF1, LEFTY1, LGALS9, LHFPL2, LHX5, LIG1, LIMS1, LIPE, LIPG, LIPT1, LMNA, LNPEP, LOXL1, LPCAT4, LPL, LRATD2, LRCH4, LRG1, LRIG3, LRP5, LRPPRC, LRRC17, LRRC40, LRRN2, LSM3, LSM5, LSS, LTA4H, LTBP1, LTBP2, LTN1, LTO1, LUM, LXN, LYSMD1, LYZL6, MAB21L1, MAB21L4, MACROD1, MAFB, MAG, MAGEA3, MAGED1, MAGEH1, MAGOH, MALL, MALT1, MAML2, MAN2C1, MAP1B, MAP2K2, MAP2K3, MAP3K9, MAP4K1, MAPK1, MAPK14, MAPK3, MAPK8IP3, MARCKS, MAST1, MBNL3, MBOAT1, MCM2, MCM7, MDC1, MDM2, ME1, ME3, MED1, MED30, MEF2C, MEF2D, MEGF9, MESD, MET, MFAP5, MFGE8, MIA, MIA2, MICA, MINDY1, MLLT3, MMP10, MMP15, MMP9, MOBP, MOGS, MORC3, MORN2, MORN4, MOXD1, MPC2, MPI, MR1, MREG, MRPL20, MRPL42, MRPS17, MRPS31, MS4A2, MSH6, MSI2, MSMO1, MTF2, MTHFD1L, MTMR9, MTOR, MTREX, MTUS2, MUC1, MUC3A, MX1, MXD1, MXRA8, MYB, MYBPC1, MYD88, MYDGF, MYH10, MYH7, MYH7B, MYLIP, MYLK, MYO15B, MYO18A, MYO1F, MYO7A, NAAA, NAGK, NAGS, NAP1L1, NARS1, NASP, NAV1, NBEA, NCKAP1L, NCOA1, NCOA7, NCSTN, NDC80, NDRG1, NDUFA12, NDUFA7, NDUFC1, NDUFS1, NDUFS2, NDUFS4, NECTIN4, NEFL, NELFB, NELFE, NEMP1, NETO2, NFE2, NFE2L3, NFKBIA, NFKBIE, NFKBIZ, NFYB, NHLH1, NHLRC2, NHP2, NIBAN2, NISCH, NKTR, NKX2-5, NKX3-1, NLN, NLRP1, NMB, NME3, NMNAT1, NOD2, NOL12, NOP53, NOP56, NOTCH1, NOVA2, NPC1, NPIPB3, NPM1, NPR2, NPTX2, NPW, NR0B2, NR1I3, NR4A1, NRCAM, NREP, NRK, NRP2, NRSN1, NSD1, NUB1, NUDT1, NUDT21, NUDT9, NUP107, NUP188, NUP43, NUP62, NUP93, NUPR1, NUSAP1, OAS2, OAZ2, OAZ3, OCLN, OGFR, OGG1, OLA1, OLIG3, OMD, OR10J5, OR4M2, OR51S1, OR52B4, OR52R1, OR7G2, ORAI3, ORC4, OSBPL6, OVOL2, OXT, P2RY10, P4HA1, PABPC1, PADI4, PAFAH2, PAICS, PAK1, PALM, PAN3, PANX1, PANX2, PARP9, PATZ1, PAX6, PCBP3, PCDH9, PCDHA9, PCED1B, PCNT, PCSK1, PCYT1A, PCYT1B, PDCD10, PDE1B, PDE2A, PDE4C, PDE8A, PDGFB, PDGFRA, PDGFRL, PDIA2, PDK1, PDLIM1, PDLIM4, PDPK1, PDZD11, PEBP1, PECAM1, PECR, PELI1, PEX11B, PEX11G, PFN2, PGK1, PGRMC1, PGS1, PHACTR2, PHEX, PHF19, PHLPP2, PHOX2B, PI3, PICALM, PIEZO2, PIGP, PIK3C2A, PIK3CA, PIK3CD, PIK3R1, PIK3R3, PIM1, PIN1, PIP4K2B, PITPNA, PITX2, PKD2, PKIG, PKM, PLA2G12A, PLA2G2D, PLA2G4E, PLAT, PLAU, PLCE1, PLCG1, PLD2, PLD3, PLEC, PLEK, PLEK2, PLEKHS1, PLGRKT, PLIN4, PLK1, PLK3, PLP1, PLPP3, PLRG1, PLSCR1, PLXNA1, PMM1, PMPCB, PNP, POC1A, POLA2, POLD4, POLE, POLR1E, POLR1H, POLR2A, POLR2I, PON3, POTEA, POU2AF1, PPA1, PPARA, PPCS, PPFIBP1, PPID, PPIF, PPP1CA, PPP1R10, PPP1R15A, PPP1R16B, PPP1R1A, PPP2R3C, PPP2R5A, PPP2R5B, PPP3CA, PPP3CC, PPWD1, PRDM4, PRELID3B, PRIM2, PRKAB1, PRKAB2, PRKAR2A, PRKCB, PRKCD, PRKCSH, PRLR, PRM2, PRMT2IP, PRPF40A, PRSS58, PRUNE1, PSAPL1, PSAT1, PSIP1, PSMA6, PSMB1, PSMB3, PSMB9, PSMC1, PSMC4, PSMC6, PSMD1, PSMD2, PSMD3, PSMD4, PSMD6, PSMD7, PSMD8, PSME2, PSME3, PSMF1, PTDSS1, PTGER4, PTGES2, PTGFRN, PTGS1, PTGS2, PTK6, PTK7, PTPN13, PTPRG, PTPRS, PTPRU, PTX4, PUDP, PUM3, PXMP2, PXN, QSOX1, RAB14, RAB1A, RAB35, RAB3D, RAB3GAP1, RABEP2, RAC1, RAC2, RACGAP1, RAD51, RAD51B, RAE1, RAF1, RALB, RAP1B, RAPGEF4, RARRES1, RARRES2, RASA4, RASD1, RASGEF1A, RASGRP3, RASIP1, RB1, RBAK, RBL2, RBM26, RBM39, RBM5, RBM8A, RBP1, RBPMS, RBX1, RCAN1, RDH11, RDH16, RELA, RELN, REPS2, REV3L, RFC2, RFC5, RGS2, RGS22, RGS5, RHOC, RIN2, RIPK2, RIPOR2, RIT1, RNASE4, RNASE6, RNASET2, RNF43, ROMO1, ROR2, RPA2, RPIA, RPL18A, RPL26, RPL26L1, RPL30, RPL31, RPL37, RPL3L, RPL7A, RPS11, RPS17, RPS2, RPS20, RPS25, RPS27A, RPS6KA3, RPS6KA4, RPS6KB1, RPS6KB2, RRAGC, RRAS, RRM1, RSAD2, RSKR, RSRC2, RSU1, RTN1, RUBCNL, RYR2, S100A10, S100A3, S100A6, S100A8, S100B, S100P, SAFB2, SAMHD1, SAP30, SAT1, SCAMP4, SCAND1, SCD, SCGB1A1, SDC4, SDF4, SEC61A1, SELENBP1, SELENOM, SELENOW, SEMA3A, SEMA3B, SEMA3E, SEMA4A, SEMA4D, SENP2, SEPTIN11, SEPTIN9, SERPINA1, SERPINE1, SERTAD3, SEZ6L, SF1, SF3B3, SF3B6, SFPQ, SFRP2, SGCB, SGK1, SGO2, SGPP2, SGTA, SH2B2, SH2D2A, SH3BGR, SH3BP4, SH3YL1, SHC3, SHMT1, SHROOM2, SIAH1, SIDT2, SIGLEC1, SIK1, SIPA1L2, SIRT1, SLC11A1, SLC15A3, SLC16A7, SLC23A2, SLC25A10, SLC25A11, SLC25A13, SLC25A37, SLC25A46, SLC25A51, SLC25A6, SLC2A1, SLC2A2, SLC2A3, SLC30A9, SLC31A2, SLC33A1, SLC35A2, SLC35B1, SLC35B4, SLC35D1, SLC35D2, SLC39A10, SLC44A2, SLC49A4, SLC4A1, SLC4A7, SLC5A3, SLC6A1, SLC6A3, SLC7A1, SLC7A11, SLC9B2, SLITRK2, SLN, SLPI, SLU7, SMAD3, SMAD7, SMAD9, SMAGP, SMARCA4, SMC4, SMOX, SMPD1, SMR3B, SNAI2, SNN, SNRNP27, SNRPF, SNTB2, SOCS1, SOCS3, SOD2, SOS1, SOS2, SOX18, SOX9, SP100, SPAG7, SPAG8, SPARC, SPC24, SPINK2, SPINT2, SPIRE1, SPP1, SPRR1A, SPTAN1, SPTSSA, SQLE, SREBF2, SREK1, SRPRB, SRRM4, SRSF1, SRSF4, SRSF6, SRSF9, SSBP1, SSR1, SSRP1, STAP1, STARD6, STIL, STK17A, STK26, STK32B, STK4, STOML1, STX2, SUCLG1, SULT1C2, SULT4A1, SURF1, SVIL, SYNCRIP, SYNGR4, SYT11, SYT2, SYT7, TACC3, TACSTD2, TAGLN, TANK, TAP2, TAPT1, TARP, TBC1D10A, TBC1D16, TBC1D24, TBX1, TCEANC2, TCHH, TCP1, TDO2, TECR, TEF, TENT4A, TEX13A, TEX15, TFAP2A, TFG, TFPI, TGFB1I1, TGFBR1, TGIF1, TGM2, THRSP, THSD7A, TIAL1, TIGD7, TIMM8A, TIMP3, TIPARP, TJP2, TK1, TLN2, TLR2, TLR3, TLR8, TM2D2, TM4SF1, TM7SF2, TMCC3, TMED10, TMED2, TMED3, TMED9, TMEM119, TMEM132A, TMEM237, TMEM45A, TMEM70, TMT1A, TNC, TNFRSF10A, TNFRSF10B, TNFSF11, TNFSF12, TNIK, TNK2, TNKS2, TNNC2, TNPO3, TNRC6A, TOB1, TOM1L1, TOMM70, TOR1AIP1, TP53I3, TP53INP1, TP63, TPM3, TPP2, TPSAB1, TPX2, TRA2A, TRAF4, TRAIP, TRAP1, TREM1, TREM2, TRIB2, TRIM16, TRIM21, TRIM25, TRIM29, TRIM49, TRIP13, TRPM1, TSC22D1, TSG101, TSPAN32, TTC24, TTC39B, TTN, TUBA1A, TUBA4A, TUBB2A, TUBB2B, TUBB3, TUBB4B, TUFT1, TWF1, TYROBP, TYRP1, UBE2A, UBE2D1, UBE2D3, UBE2G1, UBE2K, UBXN7, UCK2, UGCG, UGP2, UHRF1, ULBP2, UPF3A, UPP1, UROS, USP18, USP4, USP9X, UTRN, VASN, VDAC1, VDR, VEGFA, VEGFC, VEGFD, VGLL3, VIM, VIPR1, VMP1, VPS28, VPS4A, VSTM4, VTI1B, WARS1, WDHD1, WDR43, WDR83OS, WEE1, WHR1, WLS, WNT1, WNT11, WNT8A, WSB1, WT1, WWC1, WWP1, XAF1, XRCC3, XRN2, YARS1, YWHAE, ZBED6, ZBP1, ZC2HC1B, ZC3H13, ZC4H2, ZCCHC3, ZDHHC4, ZFP1, ZNF146, ZNF200, ZNF280D, ZNF32, ZNF367, ZNF395, ZNF467, ZNF518A, ZNF559, ZNF600, ZNF804A, ZNF827, ZSCAN18, ZSCAN25, ZWINT
